Gene lists read by software from the paper's tables and supplementary files (Rummagene). Names were converted to human gene symbols, whatever the organism studied; row order is not kept.

Genes (7): SAA1 GAPDH SHROOM3 FUT6 SPATA18 NPEPL1 AJAP1
Column: Table1.DOCX-0-Gene
Caption: Click here for additional data file

Paper: PMC9623106
